Paper: PMC11050118
Gene lists read by software from the paper's tables and supplementary files (Rummagene). Names were converted to human gene symbols, whatever the organism studied; row order is not kept.

Column: genes-15-00501.nxml-Table_1-Biomarker
Genes (5): ATRX, CDKN2A, EGFR, MGMT, TERT
